Paper: PMC6627631
Source: Rummagene, which extracts columns of genes from supplementary tables. Genes are given as human symbols even where the study used another organism, and not in the table's order.

Column: cells-08-00627.nxml--MoAbs_Fluorochromes
Caption: fluorescein isothiocyanate (FITC), phycoerythrin (PE), allophycocyanin (APC), and Horizon V500 and Horizon V450 fluorochromes (**Table 2**)  Monoclonal antibodies used in the studySyto41CD45HMB-45CD56CD57CD133
Genes (5): PROM1, PMEL, B3GAT1, PTPRC, NCAM1
